Paper: PMC12808506
Gene lists read by software from the paper's tables and supplementary files (Rummagene). Names were converted to human gene symbols, whatever the organism studied; row order is not kept.

Column: mmc1.xlsx-S_table_1_-_Primers-Supplementary_table_1_Primers_and_primer_sequences_used_throughout_the_study
Genes (25): AKT1 BAX CAT CDH1 CDH5 EDN1 GPX1 GPX4 IL1A IL6 ISG15 MIF MTOR MX1 MX2 NOS3 OAS2 OAS3 PECAM1 PIK3CA PRDX5 RELA SOD1 TBP VIM

Column: mmc1.xlsx-S_table_3_-_2d_IR-DMSO-Unnamed_1
Genes (158): ADSL AHNAK2 AK1 ALB ALYREF APOOL ATAD3B ATIC C1QBP CALD1 CALM3 CBX3 CCT6A CFL1 CGNL1 CLTA CNPY2 CRELD2 CRKL CSRP1 CTPS1 DBI DDB2 DLG1 DPYSL2 DPYSL3 DSTN EEF1B2 EEF1D EIF1AY EIF2AK2 EIF3J EIF5A ERH ERLIN2 ESD EWSR1 FABP5 FKBP3 FN3KRP GIPC2 GLO1 H1-2 H1-5 H2AZ2 HADHA HADHB HMGA1 HNRNPA1 HNRNPA3 HNRNPAB HNRNPC HNRNPD HNRNPDL HNRNPH2 HSPA4 HSPB1 KRT4 LASP1 LGALS1 LMNB1 MAPRE2 MATR3 MIF MPC2 MT1X MTPN MYL12B MYL6 NAA50 NASP NDUFAB1 NES NHERF2 NPM1 NUCLEOLIN NUDC OAS2 PABPN1 PCBP1 PCBP2 PEA15 PEBP1 PFDN4 PFN1 PGK1 PHB1 PHB2 PIR PITRM1 PKM PPP1R14B PPP3R1 PRKAR2A PRPF31 PSAP PTGES3 PTMA PYGL RAB11B RAB1A RAD23B RALY RAN RBBP7 RBFOX2 RBMX RHOA RPL10A RPL15 RPL19 RPL26 RPL28 RPL31 RPL34 RPL35 RPL35A RPL36 RPL6 RPL7A RPS14 RPS3A RPS4Y1 RPS8 RRP9 S100A7 SBDS SCP2 SEC61B SET SH3BGRL3 SLC37A4 SNRPD3 SOD1 SORBS2 SRM SRP14 SRP54 SRSF6 SRSF7 ST13 STIP1 STOML2 TARDBP TBCA TJP2 TOMM70 TPM1 TPM3 TPM4 TPT1 TXN TXNDC12 TXNL1 UBE2M UBQLN1 VASP VPS29

Column: mmc1.xlsx-S_table_4_-_2d_IR-Feno-Unnamed_1
Genes (137): ACTR1A AHSG AK1 ALDH4A1 ANAPC7 ANXA4 APRT ASL ATAD3B ATIC BLVRB BPNT2 CAD CAPN2 CARM1 CBX3 CFL1 CHCHD3 CLTA CLTB CMBL CNDP2 CPNE8 CSDE1 CSRP1 CTNNA2 CTSZ DAP3 DBN1 DDB2 DDX21 DNAJA2 DPP9 DRAP1 ERH EXOC7 FAR1 FAR2 FAS FUBP1 GAPDH GBE1 GRPEL1 H1-10 H1-2 H1-5 H2AC20 H2AC21 H2AZ2 H2BC18 HAGH HMGA1 HNRNPA1 HNRNPA2B1 HNRNPA3 HNRNPAB HNRNPD HNRNPDL HNRNPH1 HNRNPH3 HSPD1 IER3IP1 IGF2BP2 IQGAP3 ISG15 KHSRP KRT16 KRT6B KRT84 KRT85 LASP1 LGALS1 LTA4H LYAR MAT2A MAT2B MCM3 MCM5 MCM6 MSH6 MT1X NES NNMT PCBP1 PCBP2 PCCB PFAS PFN1 PLA2G4B PNMA2 PPP1CA PPP1CB PPP2CA PPP2CB PYCR1 PYCR2 RAD23B RBBP7 RCC1 RELA RNPEP RPL11 RPL13 RPL15 RPL19 RPL22 RPL31 RPL35 RPL6 RPL7A RPS12 RPS13 RPS23 RPS8 RSL1D1 S100A7 SBDS SCYL2 SFT2D2 SLC38A2 SLIRP SNX12 SPTBN2 SRP14 SULT1E1 TARDBP TGM2 TMEM14C TOP1 TOP2A U2AF1 UCHL5 UQCRH VCP VPS29 XPNPEP1 ZDHHC13

Column: mmc1.xlsx-S_table_5_-_7d_IR-DMSO-Unnamed_1
Genes (24): CFL1 CHCHD3 CIAPIN1 DPYD FCHSD1 FDXR HADHB HNRNPA3 HSP90AB1 IFI44 ISG15 MDH1 MX1 NAXE OAS2 OAS3 PSMC1 RPL19 RPS20 RPS6 SNU13 SPART TOR1AIP1 TUFM

Column: mmc1.xlsx-S_table_6_-_7d_IR-Feno-Unnamed_1
Genes (90): ACIN1 ACOT9 AIF1L AIFM1 AP2S1 BCAT2 BUD31 CALM3 CAPG CCT2 CMAS CMBL CORO1C CP CPOX CPT1A CS DCPH1 DDAH1 DPM1 DPP3 ECH1 EIF3D EML1 ESD FDXR FSCN1 GAA GLO1 GOT1 GOT2 H1-2 HIBCH HK1 HLA-B HNRNPD HSP90AB1 IFIT1 ILF3 ISG15 LYAR MAP1B MDH1 MIF MX2 NANS NAXE NCEH1 NIBAN2 NIPSNAP1 NLN NPEPPS OAS2 OAS3 OAT OSTF1 OTUB1 PCBD1 PDXK PGLS PKP1 PLA2G15 PLA2G4B PLAA PMPCA PMPCB PNP POFUT1 PPIA PPL PRKACA PRP4K PRPF19 RAD23B RPL10A RPL12 RPS15 RRM2B SHMT2 SLC3A2 SNU13 SPART SQOR STAT6 STX18 UCHL1 UMPS UQCRC1 VPS35 YARS1
